Gene lists read by software from the paper's tables and supplementary files (Rummagene). Names were converted to human gene symbols, whatever the organism studied; row order is not kept.

Genes (7): SNCA, BNC2, HLA-DQB1, PTGS1, TBXA2R, ITGB3, PCSK6
Column: 12944_2020_Article_1348.nxml--mRNA
Caption: Target genes were identified for ten lncRNAs (Table **6**)  Potential target gene prediction for differentially expressed lncRNAsLOC101927780PTGS1LOC101928223BNC2SNCALOC388456PCSK6ITGB3TBXA2RHLA-DQB1

Genes (10): MDGA1, GSTO2, RPF1, JUN, RBM44, OR3A2, CLEC14A, BNC2, FAM149B1, TLE1
Column: 12944_2020_Article_1348.nxml--Gene_Symbol
Caption: Target genes were identified for ten lncRNAs (Table **6**)  Potential target gene prediction for differentially expressed lncRNAsLOC101927780PTGS1LOC101928223BNC2SNCALOC388456PCSK6ITGB3TBXA2RHLA-DQB1

Paper: PMC7388226
